Paper: PMC3664249
Gene lists read by software from the paper's tables and supplementary files (Rummagene). Names were converted to human gene symbols, whatever the organism studied; row order is not kept.

Column: v1.xml-Table_1-Gene
Genes (7): CHRM2 CHRNA5 GABRA2 NFKB1 SDHAF3 TACR3 TAS2R16

Column: v1.xml-Table_3-Gene
Genes (15): ADH1A ADH1B ADH4 ANKK1 CHRM2 CHRNA5 DRD2 GABRA2 GABRB3 GABRG1 GABRG3 OPRK1 PDYN SDHAF3 TACR3

Column: v1.xml-Table_4-Gene
Genes (14): ADH1A ADH1B ADH4 ANKK1 CHRM2 CHRNA5 DRD2 GABRB3 GABRG1 GABRG3 OPRK1 PDYN SDHAF3 TACR3
